Gene lists read by software from the paper's tables and supplementary files (Rummagene). Names were converted to human gene symbols, whatever the organism studied; row order is not kept.

Genes (8): F3, F10, F5, F2, F7, ATP5PF, F9, F8
Column: polymers-15-00472.nxml--Sample_Number
Caption: **Table 1**  Friction experimental process feature parametersF1F2F3F4F5F6F7F8F9F10

Paper: PMC9862490
